Source: Rummagene, which extracts columns of genes from supplementary tables. Genes are given as human symbols even where the study used another organism, and not in the table's order.

Genes (8): DAZL, DDX4, DPPA3, GDF9, IFITM3, POU5F1, ZP1, ZP3
Column: ijmm-35-05-1219.pdf-1-Antibodies

Genes (10): DDX4, DPPA3, GDF9, POU5F1, PRDM1, PRDM14, TFAP2C, ZP1, ZP2, ZP3
Column: ijmm-35-05-1219.pdf-2-Unnamed_0

Paper: PMC4380121
